Paper: PMC11996878
Gene lists read by software from the paper's tables and supplementary files (Rummagene). Names were converted to human gene symbols, whatever the organism studied; row order is not kept.

Column: jci-135-185292-s092.pdf-1-Mem25_25
Genes (26): MS4A1, JCHAIN, NUDT14, TMEM273, PLTP, NMB, TOX2, METRNL, MZB1, SPATA13, SHISA8, DTX1, CXCR4, HSBP1L1, PFKFB3, PIM3, FAM117A, CXCR5, CR1, GPR153, NRG1, ITGAD, NR4A3, GPR155, ITGAX, LITAF
